Paper: PMC6318770
Source: Rummagene, which extracts columns of genes from supplementary tables. Genes are given as human symbols even where the study used another organism, and not in the table's order.

Column: supp_mcs.a003079_Supplemental_Data.docx-0-ASXL1
Caption: Supplemental Material
Genes (9): BCOR CBL CEBPA DNMT3A ETV6 EZH2 FLT3 GATA1 GATA2

Column: supp_mcs.a003079_Supplemental_Data.docx-0-HRAS
Caption: Supplemental Material
Genes (10): IDH1 IDH2 JAK2 JAK3 KIT KMT2A KRAS MPL PTPN11 RUNX1

Column: supp_mcs.a003079_Supplemental_Data.docx-0-NPM1
Caption: Supplemental Material
Genes (9): NRAS PAX5 SF3B1 SRSF2 STAT3 TET2 TP53 WT1 ZRSR2
